Paper: PMC12530945
Source: Rummagene, which extracts columns of genes from supplementary tables. Genes are given as human symbols even where the study used another organism, and not in the table's order.

Column: AGE-56-0-s001.docx-2-Gene_ID
Genes (8): IL7R NADK2 PRLR RANBP3L SKP2 SLC45A2 SPEF2 UGT3A2
